Gene lists read by software from the paper's tables and supplementary files (Rummagene). Names were converted to human gene symbols, whatever the organism studied; row order is not kept.

Genes (16): ACTB, ALDOC, CKB, DPYSL2, DPYSL3, ENO2, ERP29, FABP7, GRB2, HSPA5, LMNB1, PPIA, STIP1, STMN1, TUBB2B, YWHAG
Column: srep32593.nxml--Module_1
Caption: respective modules or compartments and arranged in a descending order of “degree centrality” score (**Table 1**)  Protein Distribution & Degree Centrality Score from Modularity AnalysisProtein SymbolDJ-1SOD1Ppa1TPI1PRDX6UQCRC1PGAM1COX5APEBP1VCPPGK2HINT1PSMA2IDH1APOA1BTRCMpstHEBP1

Genes (16): APOA1, BTRC, COX5A, HEBP1, HINT1, IDH1, PARK7, PEBP1, PGAM1, PGK2, PRDX6, PSMA2, SOD1, TPI1, UQCRC1, VCP
Column: srep32593.nxml--Module_3

Paper: PMC5007645
